Source: Rummagene, which extracts columns of genes from supplementary tables. Genes are given as human symbols even where the study used another organism, and not in the table's order.

Genes (10): EGF, ELANE, IGF1, IL10, IL13, IL1B, IL2, IL27, IL4, VEGFA
Column: main.nxml--Unnamed_1
Caption: of their downstream pathways by circus plot (Fig. 2A and b; also see the **Supplemental Table 4**)  The targets in various treatments in Figure 4 (MitoETC and membrane potential, NOX, SOD and LOX) and genes of their downstream pathways are analyzed by circus plot (see details in Fig. 2A and b)CDK5MAPK1MAPK2MAPK3NOS3PIK3CBAKT1HMOX1NFKB1MMP2MMP9PRRT2CDKN2AIRS1NFE2L2NOS2MAP1LC3APTK2STAT3VEGFACTNNB1CDK2MAPK8MAP2K7VCAM1

Genes (11): AGTR1, EGFR, IL10RA, IL1R1, IL27RA, IL2RA, IL4R, INSR, KDR, PDGFRB, TNFRSF1A
Column: main.nxml--Sensor

Genes (27): ACOX1, ACOX3, AOC1, AOC2, AOC3, AOX1, DAO, DUOX1, DUOX2, ERO1A, ERO1B, HAO1, HAO2, NOX1, NOX3, NOX4, NOX5, PAOX, PNPO, QSOX1, QSOX2, SMOX, SOD1, SOD2, SOD3, SUOX, XDH
Column: main.nxml--Abbreviation; mmc1.docx-0-Abbreviation

Genes (14): AKAP1, BCL2L1, CASP1, CASP3, CASP8, MAPK1, MAPK3, NFKB1, NLRP3, OPA1, PYCARD, RAC1, ROMO1, UTRN
Column: main.nxml--Mitochondria_ETC_and_membrane_potential; mmc1.docx-3-Mitochondria_ETC_and_membrane_potential

Genes (24): AKT1, CDK2, CDK5, CDKN2A, CTNNB1, HMOX1, IRS1, MAP1LC3A, MAP2K7, MAPK1, MAPK3, MAPK8, MMP2, MMP9, NFE2L2, NFKB1, NOS2, NOS3, PIK3CB, PRRT2, PTK2, STAT3, VCAM1, VEGFA
Column: main.nxml--NOX

Genes (23): AKT1, CDK2, CDKN2A, CTNNB1, HMOX1, IRS1, MAP1LC3A, MAP2K7, MAPK1, MAPK3, MAPK8, MMP2, MMP9, NFE2L2, NFKB1, NOS2, NOS3, PIK3CB, PRRT2, PTK2, STAT3, VCAM1, VEGFA
Column: mmc1.docx-3-NOX
Caption: Multimedia component 1

Paper: PMC7767745
